Paper: PMC10866782
Gene lists read by software from the paper's tables and supplementary files (Rummagene). Names were converted to human gene symbols, whatever the organism studied; row order is not kept.

Column: 277_2023_5610_MOESM1_ESM.docx-1-Gene
Genes (16): ASXL1, CALR, CBL, DNMT3A, ETV6, EZH2, IDH1, IDH2, JAK2, KRAS, MPL, SF3B1, SRSF2, TET2, TP53, U2AF1
